Paper: PMC9715646 (part 2 of 4)
Gene lists read by software from the paper's tables and supplementary files (Rummagene). Names were converted to human gene symbols, whatever the organism studied; row order is not kept.

Column: 41467_2022_35089_MOESM4_ESM.xlsx-A_TPC1-DMSOvsNutlin-Unnamed_17
Caption: It has been previously demonstrated that small molecule inhibitors of MDM2 and PPM**1**  Supplementary Data 1
Genes (2334): CDKN2C, RUVBL1, MUTYH, TEX10, SAXO6, SMC1A, CHST4, ZMYM1, NELFB, LIN9, SAP30, ZNF124, PRSS53, PPP1R13B, PITX1, CCDC138, HNRNPF, ZNF711, HAPLN3, HNRNPUL2, AGPS, DDX24, DEK, EPB41L4B, KCTD3, SLC43A3, CDC14A, AK2, MRPL4, SCEL, S1PR5, NGDN, UBA2, SIGIRR, NTMT1, CHRNA10, ARSI, IFT57, JPH1, KCTD14, ARHGEF16, PMS1, DNAAF5, HEATR1, PDE4A, FBXO30, PATZ1, CGAS, TMEM37, LSG1, SH3PXD2A, SPRY4, TRMT61A, PPIH, TEX30, TUBA8, KIF11, ATP6V0A2, NUP58, QKI, NDC1, FUS, HYLS1, KPNA4, SMCHD1, MTPAP, HSPA14, ATIC, GRIN2D, TREX1, BNC2, FGF12, CHD1L, DDX10, SDC2, RSBN1L, CCDC74B, ATOH8, MYB, ADORA1, KTN1, NMU, ADCK2, ZNF695, MRPL35, ASF1A, PYCR2, SIX4, HSPH1, TCEA1, NOC2L, PARP1, LRR1, RFWD3, ORC6, TRIM14, SPDEF, FOS, TOPBP1, RPAP3, TUBA1C, RFT1, PHLPP2, ZEB1, COL8A1, GALNT14, RPP25, DDX23, EXOSC10, METTL18, NAA50, DDN, PASK, UPF3B, CKAP2L, SLC38A1, DDIAS, SCLT1, EEF2KMT, DZIP1L, CDC6, TTK, ZNF511, DDX46, SRSF1, CALM2, TESC, PTMS, BATF2, BLM, ICA1L, ZNF670, CAPN15, NANS, ZNF85, GCNT1, RAP1GAP2, C3orf80, WNT3, EIF4G1, NAPRT, SCARF2, APLN, RASA3, FAM86B1, CEBPG, CDC27, KHDRBS1, ERRFI1, DCLRE1A, PPFIA4, E2F2, PCOLCE, HMGB2, RNF4, GNAO1, CCNF, SMIM15, NXPH4, EIF1AD, FASN, HMMR, LCORL, SIAH2, ZNF680, PXDNL, UBQLN4, MCM7, PHF19, STX11, MAP3K1, PITHD1, TSEN54, GAS2L3, CTCF, TAF5L, CDC5L, CNKSR3, RNF182, KDM4D, TIMCC, H2AZ2, NAV1, SLIT2, MIIP, HAUS1, TRIM45, RFXAP, TUBGCP5, MRE11, TGFB1I1, SNRPD3, PRP4K, FAM216A, LRRC58, PRELID2, BDH1, TCF7, SAPCD2, PRIM1, EPHB2, LRRC34, CDV3, DSN1, TPM4, TMEM116, MRPS6, HSPBP1, IQCB1, MAZ, TUBD1, WDR4, MIS18A, ELOVL6, MIX23, GPN3, IL27RA, CDCA2, BAG2, NUSAP1, CNIH2, RAD51AP1, RCC2, AUNIP, CHERP, KLHDC3, CHAF1A, CNOT10, HNRNPA2B1, CALML4, HNRNPA3, GPATCH4, ABI3BP, MARCKSL1, GEMIN5, MIS18BP1, MASTL, GTF3C4, THAP7, POC1A, NOL6, RBM12, SFXN5, CNTRL, NFIC, CSPP1, POMT2, CTU2, SCG5, TSPAN15, KIF2C, CSPG5, ZNF180, PRMT7, TEX19, EIF5B, SESTD1, MTAP, PIMREG, JRK, ADAMTS3, YARS1, WDR18, SEMA6C, NUP188, MYEF2, SCD, IRX3, SHPK, FAM241A, SCML1, USP28, ZIC2, FBXO45, SPATA13, CDC25B, LYPD1, NCOA7, CDC42EP2, RAET1E, PTBP1, C2CD4C, CBFB, ZNF443, DICER1, CEP70, RIOK1, ZNF296, BAZ1A, WDR53, DPF1, SLC25A32, TFAP4, TNFRSF9, CENPF, ALMS1, PIERCE1, ABCB10, TERT, NOP16, TTF2, DMBX1, CEP57L1, NCAPD3, CHRAC1, DEGS1, ELP5, FOXA2, VRK1, NRARP, PWP2, OLFML2A, P2RY1, CCDC66, TYMS, SPNS2, PPP1R8, G2E3, DPYSL3, PBK, CCDC77, PRPS2, FAM111B, FAM81A, PHLPP1, CAMKK1, ZWINT, BUB1, CAD, RBM17, EXOSC3, AXIN1, PREX1, RFC3, SRSF2, E2F8, ENTREP2, C4orf46, RAVER1, ORC1, ST6GALNAC6, RAD21, PSMC3, SETMAR, ANKRD54, RBBP8, GLRX5, YWHAH, SMPD4, FSIP1, PAQR5, ISG20L2, BARD1, RCC1, CENPI, PRR11, WRAP53, CRABP2, RBMX, GLI3, TNFRSF19, CCDC74A, WEE1, HAUS2, PAXIP1, ATL2, MED21, RAD9A, CISH, LIN54, CNTLN, CCT2, FREM2, MTCL3, NRROS, HSD17B2, PSRC1, MTFR2, CDK10, NRF1, ABCE1, EEF1AKMT2, WNT10B, POLA2, SEMA6B, STRA6, ADAMTS15, PNO1, AK5, HMBS, HELLS, NEURL1B, FAM110A, LYPD6, DONSON, PLEKHJ1, PKP4, PACSIN3, KRT18, MKI67, PDRG1, PTDSS1, FGF5, ALKBH2, SEH1L, FOXO3B, SIGMAR1, MRPL12, GOLM1, FNDC10, LZTS1, SLC25A19, PCLAF, RPUSD1, RANGRF, SMAD6, NOD1, SEMA7A, PIK3CG, EFHD2, PRELID1, MRPL3, TNFRSF21, PSMG3, RAD21L1, LSM4, TMEM200B, RAN, GNL2, TNFSF10, ACBD7, CHST1, RFC1, AUTS2, GATAD2A, ETV1, KIAA1958, PRADC1, FKBP4, FOXP1, EML4, RLIG1, NANOS1, CBR3, TAF5, NEIL2, TRIM16, SRRT, ASPHD1, TRIM27, MED31, E2F5, RFC2, SOX13, P3H4, COL6A3, LYN, CDK5R1, SLBP, POLD1, MIMS1, IER3IP1, NETO2, ARHGEF40, GDF11, ZNRF2, TUBB2B, OIP5, CBX2, METTL1, SMYD5, PDS5B, RHEBL1, LSM6, PLEKHS1, MPHOSPH10, ANKRD2, FANCB, BYSL, CREBZF, IQGAP3, ORC5, SALL1, RASSF7, DCTPP1, TLCD3A, KIFC1, PPRC1, PALM3, POLR1F, FLT4, MYH14, ZCCHC18, SHISAL1, CPAP, NUF2, TRA2B, TNFRSF1B, TATDN2, PLXNA1, ATP23, MESD, ROR2, GLO1, HSP90AA1, SNAP25, HOMER2, RPS6KA3, TEDC1, TMEM97, KANK2, CCT4, MYEOV, PHTF2, ATAD3B, DSCC1, TCHP, UNG, NKX6-1, ROCK2, DNAJC2, DHX34, GLYATL1, GUCY1B1, ZW10, TTC7A, LRP3, GTPBP4, MRPL17, PTCHD1, SASS6, KNSTRN, C2orf69, TCOF1, NPM1, ZNF431, TRAF5, XRCC2, EEIG2, CLMP, LGR5, SAMD1, CDCA3, YEATS2, INO80E, GFPT2, ING2, GLUD1, TMEM39B, CYP27B1, AFMID, KRT81, PPM1G, DLAT, C1QL1, CCSAP, POLE2, RPGR, FANCL, BTG3, FAM111A, TRMT6, RGS14, PM20D2, SLC26A6, RMI1, CTDSP1, CKS2, LAT2, PPP1R26, PAICS, FAM161A, TUBGCP3, VASH2, DOK3, PPP3R1, FAF1, CHD1, RTTN, SMARCC1, NIN, POLD2, CHDH, WDR36, MRM2, MIS12, ETV4, PHF10, OSBPL6, FHL1, MSH2, FAM171A2, TMEM131L, TIMELESS, E2F1, FBRSL1, MAP3K6, OSGEP, NSMCE4A, TPBGL, TEX15, HK2, RBBP7, SLC1A5, POLA1, NAE1, TIFA, THOC6, C1orf174, KPNA3, FAM222A, FRMD4A, CCNA2, ZNF799, DBF4B, HEY1, SAMD11, HNRNPM, RPA1, RABL6, JPT1, DCK, SLC39A4, RFX8, TNPO3, MED26, LINGO1, ASPM, FGFRL1, ADM, DDX55, PARP2, FKBP11, ETV5, SKA2, AFAP1L2, SLC16A1, PLCH1, MT1X, ZBTB2, AGPAT5, LPCAT4, F2RL1, DLGAP5, ITGB8, CHD7, ZGRF1, CRY1, NUDCD1, MRTO4, MRM3, UBXN8, KCTD12, EZH2, HNRNPR, BZW2, GNG4, DDX56, AKAP12, TMEM156, NHEJ1, DHX33, PDLIM7, C1orf159, RGS22, NUDT8, PTER, FARP2, POLR3K, FZD8, B3GNT4, CASP8AP2, TCF3, ANLN, MRPS26, GALNT16, DBF4, CAMK2N1, RACGAP1, FTSJ1, CHD4, SEPHS1, ARL4A, EXO1, SLIRP, SOX18, XYLB, BAZ1B, TRMU, AKAP1, GINS4, RCCD1, NOP14, SRPK1, CCNQ, CNOT6L, HSPA8, LFNG, QSER1, MMP17, WDR62, ZNF738, DTX1, CENPA, KHDC1, STIM2, RFLNB, EXOSC5, FASTKD2, SLC25A40, SNRPA1, PGP, ALDH9A1, FGFR3, ARID5A, SLC45A3, TRIT1, ZNF823, PINX1, XPO1, LONRF1, RAD18, FSD1, BRD8, SFXN2, FOXA3, WDR3, MCM8, MAGOHB, BUD13, TXNL4B, BID, SIVA1, OXNAD1, TPX2, RRS1, FAAP24, REEP4, NCAPH2, BMAL2, ANKRD9, BZW1, BEND6, ISYNA1, FBXO43, FASTKD4, TSPAN3, CDC7, STC2, GPI, GLUL, MPP7, PRR3, THOC1, R3HDM1, SLC5A6, ZBTB24, ZDHHC20, SPINDOC, SFI1, KNTC1, MRPL21, ANKRD18B, ENG, KIF23, ING5, MFAP2, CIP2A, RPS19BP1, PLK4, SNRNP70, ANKRD18A, EEPD1, FKBP5, MTF2, BRI3BP, SALL2, PSMC3IP, HACL2, SNU13, RNF157, NDC80, CPM, TELO2, PSMD12, HMGB1, SMAD9, HDAC2, PGBD5, RBM28, ORC3, DEPDC1, RGCC, CFAP20, PAX5, WDR90, PABPC4L, ANKRD27, ZBTB42, RASA1, CHAC1, IPO11, IL15, HNRNPU, KCNQ5, MTRFR, HACD2, FMNL3, CDCA7L, ALDH16A1, NUP205, DARS2, XPO5, ARL13B, SLF2, ZNF853, SLC19A1, GPR137C, AURKA, CACNB1, G3BP1, DEPDC4, PDE7A, RRP1B, FANCI, MELK, HNRNPD, ARAP2, DDX3X, OAS3, MAMLD1, SLC16A7, RNASEH2C, FZD7, ZNF530, MRPS34, G0S2, CHML, SLTM, ADM5, FABP5, TRABD2A, MYC, ARHGAP11A, CHAMP1, NAB2, TDP1, CDK5RAP2, U2SURP, XBP1, C8orf88, VANGL1, NRIP1, DTYMK, EFHD1, ZNF721, HSPA1B, SAE1, GLRX2, NPR2, RNF220, KIF20A, ATP2B1, LSM11, AMD1, POT1, NUP50, IPO5, RNF144A, CREB3L4, DRG1, SSX2IP, NFYB, KRI1, NECTIN1, ADGRA3, MPP2, RAB20, F3, HLX, LBR, SMC3, PRR19, RNF126, ANO7, CXCL8, ATRIP, CENPL, CBX5, CEP128, FANCA, KIF4A, SPC24, TAF15, TBX2, IFNLR1, MCM5, CDKN3, KCNK2, TESMIN, HAUS6, GAREM2, NET1, CCDC86, ZNF587B, STARD7, CAVIN3, PLPP2, EFNA3, CCT6A, PEG10, CEP72, TBC1D30, ARHGAP19, RAB8A, RASSF1, XRCC1, PSMG1, MSH6, FRAT2, CSE1L, CENPO, RAD51, ZNF324B, CLCN2, CHCHD4, HIRA, NCAPD2, CHORDC1, HASPIN, DNAAF2, PTGES3, CCDC28B, PFAS, DUS3L, PTGIS, CISD2, IGF2BP3, KLF2, DHRS13, TMEM109, USP12, NCAPG2, ANP32A, SQLE, RTN4IP1, YDJC, LIPC, SCARA3, EXOSC8, GPR63, IRX5, U2AF1, ATAD5, MRPS12, SRPRB, NDUFAF4, MBOAT1, VKORC1L1, HIRIP3, EIF5AL1, SLC9A5, DNAJC9, COPRS, BORA, CCDC12, SLC35F2, CLUH, VSIG10, NCKIPSD, SMC5, EIF5A, KIF15, SLC43A1, SORD, NOX5, SPDL1, ATXN7L2, INTS7, UTP18, BRCA1, DDX20, ASRGL1, POLR1B, PDGFRB, SRSF7, SNRPB, TTL, ENPP1, RECQL, DCAF1, NREP, GAR1, C18orf54, PRPF38B, SHCBP1, NAT10, MBD3, TRDMT1, KCNJ14, DDX11, DYNLL2, CDCA4, RPGRIP1L, TK1, POPDC3, FGFR4, SGO2, F12, SMARCA5, IMP4, ATAD2, BCL2L12, NT5C3A, LSM5, NCAPG, MCM6, TOX2, KIF14, HACD3, TROAP, HSP90AB1, NGEF, STAMBPL1, PTPRN2, KIF18A, ZNF678, AIF1L, GFOD1, PLK1, ELF2, ZNF488, NOP58, DEPDC1B, SERPINH1, ZNF473, KIF2A, POLR3H, ACOX2, PTTG1, GREB1L, AP4B1, BEND4, SPAG5, SERBP1, PRDX3, TTLL5, RIOX2, SIN3A, CDC42EP1, TPM3, S100PBP, SUN2, TONSL, GLCE, SRRM3, RXYLT1, FGF1, ID4, CCNB2, ARMC6, ZFP36L2, ATP1B3, CYB5B, HDGF, GLI2, AFG2A, ARSJ, RRP9, GTF2H2, NUCLEOLIN, CCNA1, THRA, CACHD1, ZDHHC18, GINS2, XPO6, ILF2, AOC2, CNOT9, NSD3, PCNT, EIF2B5, HAUS7, ARL16, NUP93, FIGN, OXCT1, PRKDC, NCBP1, CTDSPL, ARHGDIB, SUV39H1, PRXL2B, NRM, EMG1, SH3RF1, HJURP, CABLES1, APPL1, PRKD3, NKRF, CDH6, STYK1, NUP107, LGI2, POLE3, WDCP, HDHD5, SYT7, FRG1, PLCE1, AMH, DPH7, HLTF, ASB13, ZNF146, CYCS, NUDT15, CEP131, ERFE, NCAPH, MPP4, ASF1B, MAST2, NFIX, NAA15, SLC39A8, NIPA2, DUSP9, NPIPB5, TMEM38B, SRSF4, GPR176, TRHDE, POLQ, TTLL12, FAM107B, CDC45, RHEB, SH3RF3, PRMT1, ARHGAP24, GPATCH11, WDR45B, NUP88, PPIL6, C8orf33, DIS3L, BTF3L4, SACK1D, KCNH3, NUP153, UBE2T, ODC1, SLC8A1, RTN4R, TOP2A, ZNF22, MEX3A, MCM10, ZC3H8, MPHOSPH6, NR2F2, SNRPF, PGRMC1, TADA1, NFATC2IP, GEN1, ZC3H14, NCOA5, HAUS5, DCLK2, CCT5, RFFL, UBE2V2, TLCD4, HPRT1, PNN, RTKN2, ZNF749, TMPO, MMP16, RELT, VCL, TMEFF1, SORBS3, EEF1E1, PHGDH, RFC4, GPRIN1, CHSY3, SLC25A24, LRRFIP1, AFF2, PCGF6, PRPF19, PIGW, FAM117B, TNC, DDX39A, CENPU, CRB3, AIDA, PLXNA2, LDHA, GUCD1, RAB34, PYCR3, EFHB, ERH, S1PR2, CAMK2N2, RABEPK, CDC20, KHSRP, TARS1, TPR, SLC39A1, KHK, RDH13, CUL1, NRGN, TIMM50, DIMT1, FARSA, NUP98, GLOD4, LYAR, IRAK1, SFXN4, CHAC2, CGN, RAVER2, CCDC88A, CHN1, PLEKHO1, SIGLEC15, WRN, UTP4, CENPH, MBNL1, GPR180, CACNB3, SNTB1, ABCB1, LEF1, FGB, ZNF48, RGS4, SART3, LOX, SRSF10, CALB2, CASKIN2, TUBA1B, SCN1B, SAFB2, CES1, PALD1, IQCC, NOC4L, MMS22L, FZR1, APOLD1, BOP1, SMCO4, MAP2K1, SPTBN2, ATRNL1, NT5DC2, DNAJA3, SAAL1, FAM241B, CEP55, RHNO1, MAST1, NOL10, RASL10B, TRIB2, CEP57, GCSH, DGKE, PITPNB, CENPM, SRM, MMD, ERI1, SEC14L1, SNRPG, BCOR, MDGA1, GPD2, CDH2, TGFB1, CHTF18, C3AR1, ISL1, POU2F1, DHX37, WDR82, DIAPH1, STAG1, EMC9, C17orf67, PIF1, CEP78, PPP1CC, PIM1, LRRCC1, ARF6, MAL2, PDS5A, MAFF, GRWD1, GPRC5B, HHEX, TXNDC12, TFRC, PDK1, UBR7, RNASEH2A, SHISA3, CREB5, ST3GAL1, NUDCD2, TPST1, PRC1, XXYLT1, ADGRB2, PIGX, TTLL4, HSPA13, TLE2, LRCH1, ZWILCH, TMEM80, FBXO41, PSMC6, MAK16, PHRF1, BCAT1, DOT1L, CERK, RHOBTB2, UBTD2, CD320, ECE2, NOP2, ADCY3, RRM1, C5, POLR1G, SLF1, TOP3A, PDXP, SFXN1, GNB1L, CDR2, MANEA, GEMIN4, CSRP2, USP39, EBP, ELK1, NR2F6, RAD51D, CEP97, ACSL3, NOL12, PPARGC1B, HIP1, BRIP1, PAFAH1B3, SIRAL2, SIRPA, ZBTB12, NLN, DENND2A, DNMT3B, CEBPA, TMEM106C, EFNB2, HNRNPAB, ENDOG, EMP2, BCL11A, ZNF724, PLSCR1, LTV1, IL18R1, TCERG1, NUP85, ANXA3, P3H3, PNPT1, RUVBL2, SOX9, RRP1, ICMT, THBS1, ENTR1, FIGNL1, GNPNAT1, TET1, ZDHHC13, JPH2, BATF3, RASSF8, AHSA1, PGBD1, MRPL55, RIF1, NUP54, ENO1, SETD6, ZC3H15, TNS4, CCNE1, SLC7A11, CUTC, TTLL7, HILPDA, DLG3, GNL1, LRRC8C, ZNF595, BAHCC1, CDC42EP4, HPF1, THOC2, TMEM201, ZNF107, ELAVL1, BIRC5, STK26, NTHL1, C4orf36, NUP62, PRDM6, OGG1, HRH2, SKA1, POLR3C, RAD54B, SH3BP1, DOCK10, MCIDAS, SH2B3, SMYD4, CTNNAL1, AHCTF1, PLEK2, ZBTB14, TFDP1, TACC3, POP7, EPOP, CIMIP2A, SSRP1, SF3B6, SEC63, ITGB3, VSTM1, TBP, PSMB9, CPSF6, KHDRBS3, ZNF519, PDF, CDT1, GBP1, XPO4, AKAP5, ALYREF, NXT1, RBFA, COLEC12, DHFR, TBC1D4, ACER3, DNAJB1, MPP1, TRIM47, EME1, DUSP2, ELOVL5, PYCR1, CENPK, SHROOM1, ARMCX4, SRR, ELOA, ZDHHC14, CDCA8, STARD8, PKP3, ZNF395, TIMM23, TNPO1, SH3PXD2B, DTL, SYNE3, CTDSPL2, KCNQ2, PAGR1, URB2, CHRFAM7A, SLC1A3, CKS1B, SOBP, LYRM7, PSMD11, PRICKLE1, CNOT7, TBCD, GMPPB, CMC2, IFT25, PAXX, GINS3, KIAA1549L, ODF2, B3GALNT1, GCA, SIPA1, JMJD6, LRRC59, CMTM1, ZNF367, PIGA, RGS12, AFG3L2, ZNF718, GPSM2, SEMA5A, EIF3B, MARCKS, RAPH1, PA2G4, POLE, TRIM28, TUBA4A, PAQR4, CASP2, UBE2C, GCNT2, ZC3H18, ORC2, SLITRK4, CLN6, SLC17A3, AFAP1L1, H1-0, ARL6IP1, MPST, AXIN2, AHRR, PDCD2L, SMC4, POLR2I, NIP7, TFB2M, SS18L2, PNMA2, SYNCRIP, GRPEL2, TTI1, TOMM5, PPP1R3E, CENPN, HSPE1, AMIGO3, NIF3L1, HMGN2, ULBP3, ATP8B3, OBI1, BCLAF1, TUBB4B, PRIM2, ADAM19, IMMP1L, SLC39A14, BEND3, PITPNM3, C9orf40, HS3ST3A1, MANEAL, CEP162, PPAN, CA2, PSMG4, H2AC17, TMX2, SUPT16H, CCNB1, CKLF, COL9A2, GPSM3, WDR5, TUBB, PMP22, COQ2, SERTAD4, KARS1, TFAM, SFPQ, LRRC61, DNTTIP2, ST3GAL6, TSHZ1, PRR5L, AKT1, THEM6, TMEM177, NRG2, KDM1A, IL17D, C19orf47, THAP12, SMAGP, DCUN1D4, PLEKHH2, FAM124A, RMI2, CFAP119, ZDHHC23, TSR2, FOSL1, TXLNG, ZNF273, TICRR, TNS1, TIMM10, CCHCR1, ECT2, XRCC5, NEMP2, TRAIP, MARS2, GJC1, MTREX, BCL9, TMEM62, FOXM1, MAN1A1, RRP15, RECQL4, ANKMY1, ANKRD44, CCT7, CSTF1, PIH1D1, DDX18, POGLUT3, SF3B3, RCC1L, DDX39B, PRMT2IP, SUV39H2, PTCD3, U2AF2, NDOR1, TM4SF18, SP4, UTP15, EBNA1BP2, RFX2, TNS2, FERMT2, PKN3, PPIL1, SNRPD1, SLC4A7, ZNF594, SERPIND1, HCFC1, LIPE, SGMS2, TPD52L1, XRCC3, KIF20B, EIF1AX, HNRNPL, SYDE1, UCHL5, LNP1, DGCR8, MCM3, CLDN2, TBC1D31, ESPL1, MRPS2, SMIM10, NAA40, KIF24, GCLM, CACYBP, POFUT1, THAP10, GSTCD, ANP32B, NLE1, NCAM1, MYO19, GART, CX3CL1, TMEM163, MAGOH, STC1, PAX6, SMC2, KPNA2, LMNB2, CAMK4, PGAM5, C1orf21, FOXRED1, MATR3, UNC5C, PHF5A, CMSS1, TUB, HAUS8, QTRT2, AADAT, CCDC18, ZNF215, RANGAP1, CNKSR2, CKAP2, BRCA2, RHBDL3, ACTL6A, MTBP, IVNS1ABP, ITPKA, TEDC2, AP1S2, CEP152, DPH2, RNASEH2B, BRCC3, SH3GL3, HSPD1, AP3M2, URI1, PAXBP1, FANCM, SYNJ2, PRPF4, NUDT21, LIMS1, H2AZ1, TAF4B, STIP1, BCCIP, SKA3, LIAS, CDC123, USP7, PUS1, XRCC6, SMC6, CABLES2, COTL1, SFMBT1, C5orf34, AIMP2, PDSS1, NPAT, LHX4, PRKAR2B, GULP1, ZNF551, SET, CARHSP1, TYRO3, SAFB, LRRN4, NOC3L, CYP1A1, TPI1, IMPA2, NOP9, PRIMPOL, RNF168, HAUS3, GMNN, ADISSP, LPAR1, MEPCE, TMEM240, HSH2D, ARK2C, MALT1, GGCT, FEN1, RBBP4, DNAJA1, ARHGEF19, USP37, WDR89, SERPINB7, ANP32E, LRRC4, MAP2K6, ERLIN1, DKC1, ADGRL4, LARP1B, RRP7A, NTAQ1, HOMER1, PHF13, MAP3K5, NR2C2AP, CNIH3, CDC25A, HROB, NOL11, HSPA2, MIDEAS, DCAF16, DNAJC22, TRIP10, IL15RA, PFKFB4, BNIP3, SLC3A1, POLR1E, CCDC102A, ZNF700, FOXF2, KIF22, RPUSD2, SGO1, SLC25A28, MXD3, FBL, FMNL1, IPO7, CCDC163, KRT86, CEP135, GPR3, NUP35, NAV3, UTP20, GTSE1, TLE3, GMPS, ODAD2, UGT8, TRAF2, NUP43, PLEKHG2, LIN52, MCMBP, CHRNA5, BUB3, SGTA, SPC25, NUP37, CDCA7, FLVCR1, ARHGEF26, CIT, ZFYVE19, DCAF15, NUP155, NIFK, GJB2, SANBR, NXPH2, AP5B1, MTFP1, LMNB1, DUSP4, BRICD5, WAPL, EIF4A3, FANCD2, STIL, ZNF850, FAM24B, POLD3, ZNF639, GK, ADIPOR2, NTM, CTSC, INTS13, TGFB2, FANCG, CEP295, ING1, LSM8, MEX3D, WDHD1, NSUN2, BMS1, GLIPR1, ESCO2, CDK1, KIF18B, RASSF2, PUM3, GPA33, NEIL3, KIAA0586, EML5, MYBBP1A, HGH1, NEK2, OLFML2B, SCML2, EXOSC2, PTRH2, C1orf198, GRB14, CMTM3, TSEN2, SUZ12, RBL1, RCOR1, FOXA1, PCMT1, CHPT1, LHX1, SPIN4, KCTD6, H2AX, FZD1, NID1, NUBP1, IFI44L, TMEM123, BRIX1, STEAP3, UTP11, HMGN5, MARCHF3, ZNF689, CEP20, NR2F1, UBALD2, BCL2, MRGBP, TEAD2, LCLAT1, NDE1, ZNF90, HAS3, ANKS3, KNL1, POGK, ZNRF3, ZCCHC8, GPX8, TIGD5, CCNE2, DNMT1, LRFN1, STMN1, IPO9, MTSS1, PLCD4, GEMIN6, MAD2L1, TSR1, GRK6, BRAT1, WNT7B, TAF1A, NBN, SAMD14, EXOSC9, SRSF12, RANBP1, TMEM209, UBIAD1, PCK2, CKAP5, ACD, C1QTNF6, CRISPLD1, MYBL2, MNS1, ARSK, KIF5C, QPCTL, PAK1IP1, TMEM171, PLXND1, NRP1, ARHGAP33, CCDC85C, KCNMB4, ABHD11, POLR3G, UBE2G1, IL22RA1, TOMM34, BMP6, FN3KRP, MDC1, CSTF2, FAM89A, ARHGAP11B, N4BP3, MACIR, ARRB2, TMEM220, ZMYND19, ZNF267, ERF, AURKB, SRSF3, AZIN1, USP1, UHRF1, PRPF3, TIAM1, MROH6, SUMO3, CDK16, GTPBP3, PRKAR1B, CEBPZ, MEIS2, CFAP45, SRSF9, NUFIP1, NAF1, ATAD3A, GUCY1A2, HNRNPUL1, PTX3, FGF11, MPP3, DIAPH3, DCUN1D5, TAGLN2, DAZAP1, DBNDD2, TIPIN, TBXAS1, ADGRL1, HAT1, NOLC1, SMIM13, RNF145, PXMP2, STX2, CDK2, FIRRM, JADE2, TRIP13, MRM1, PARPBP, PAQR9, HNRNPA0, SACS, CBX3, PPAT, RASSF5, UPP1, WDR76, CNRIP1, DDX51, ORAI1, SLC1A4, FAM20C, DNA2, NPHP4, SLCO4A1, COPS3, STEAP1, NDUFAF6, NSD2, KNOP1, HIVEP3, CENPE, CENPC, CLEC11A, RPP40, GSPT1, TENT4A, EIF3J, PKMYT1, PRELID3A, RNF138, ALX4, ASXL1, TRAP1, CAND1, EIF4E, MZT1, PLCB3, KMT5A, HNRNPH3, MYADM, WDR74, USP13, TGFBR3L, CENPW, ARHGAP29, MRPL37, MLKL, IFNGR2, DHRS11, ARL6IP6, HMGN3, UCK2, CCDC15, RAB23, SNRNP40, RPF2, GLMN, ENOPH1, KLHL23, FKBPL, MCM4, RPA2, GTF3C5, LAS1L, GEMIN2, PELP1, CERS1, SIMC1, SENP1, COL1A1, CHAF1B, CHEK1, NUP133, PHB1, RAD54L, H1-10, TCF19, CNTROB, EEF1AKMT1, NEDD1, SPRY2, ACTR3B, PTGER2, PDE11A, UBE2S, RAD1, MRPL1, MTHFD1, FUBP1, ALPK2, SKP2, PTGS1, NAA25, CCDC150, FANCE, MSI1, ARPC5L, TAGLN, PRMT5, SLC35G1, TPRKB, MAGI3, STOX1, CCDC88C, JADE1, MSTO1, WDR46, NOP56, FAR1, FANCC, C1orf35, EIF4EBP1, TOMM40, CENPB, ALDOC, PUS7, IFRD2, EMP1, RAB27A, HTATSF1, HES4, MGAT3, ZNF69, PSIP1, UMPS, GNL3, ERCC6L, THAP4, MSANTD2, CDCA5, MTERF3, SLC25A10, TMEM121, NPM3, INCENP, LRRC45, STRIP2, NUDC, NARS2, CTXN1, MTARC2, KPNB1, INAVA, RPL22L1, ALKBH8, ATP10A, TCP1, SCLY, SURF6, HNRNPDL, PCOLCE2, SVIP, GFI1, PAQR8, AAMP, MCUR1, P2RY11, SNAI1, MTHFD2, TNFRSF11A, FAXC, TOE1, FHOD1, CEP192, RBM15, TRIM59, MAT2A, RRM2, KCTD15, CEP85, CAND2, SH2D4A, SRRM1, NTNG1, UBL4A, GTPBP2, DHX15, PPP5C, CKAP4, SHMT1, C1QL4, OTX1, THOC3, FBXO5, C1QBP, NUCKS1, MYH10, POC5, AGMAT, ZDHHC6, IGFLR1, ZNF714, SLC31A1, ZNF92, EMC8, LRRC20, NASP, DUT, MCUB, CLEC2B, CLSPN, NTRK3, MYBL1, WBP11, CHEK2, HOOK1, MPHOSPH9, EWSR1, TTPA, GABPB1, SIX2, BUB1B, IPO4, TEAD4, NEMP1, PGM3, DCLRE1B, ARHGEF39, SCMH1, MAP3K4, CENPQ, COA1, SPATA33, CDYL2, POU6F1, UHRF2, TTYH2, CHST10, TRERF1, LPCAT2, LRRC42, KLF16, XPOT, NUP160, MND1, SMG5, AIRIM, ANAPC1, DHX9, GINS1, ICAM3, CCDC137, SCN5A, CDC25C, UACA, LCTL, GGA2, CWF19L1, DPYSL2, FARSB, DNPEP, SPOUT1, RNPS1, TBC1D16, RUMY2, RFC5, TMEM11, B3GNT5, HMGA1, CARMIL2, EIF2S1, RNF26, JDP2, EPB41L2, MCM2, PTPN12, FZD4, CBX1, C21orf58, MAD2L2

Column: 41467_2022_35089_MOESM4_ESM.xlsx-B_TPC1-DMSOvsGSK-Unnamed_9
Caption: It has been previously demonstrated that small molecule inhibitors of MDM2 and PPM**1**  Supplementary Data 1
Genes (52): SLC16A13, TM4SF19, HDAC9, CLTCL1, DDIT3, PCK2, SMPDL3A, HMOX1, KDM7A, GDF15, TUBE1, ZFP36, STC2, RPS6KA2, ULBP1, PPP1R15A, KLHL24, TMOD2, GDPD1, TSC22D3, PSAT1, R3HDM2, CEBPB, PAG1, NUPR1, DDIT4, ASNS, HDAC5, GNAZ, SLFN5, ANO8, HS1BP3, ADM2, TRIB3, SLC6A9, SQSTM1, ARHGEF2, PLEKHM1, RAB39B, THBD, KLF2, ZC3H6, SLC67A1, CHAC1, CTH, RRAGD, SESN2, ANK2, SLC1A4, MT1E, SLC7A11, MAPT

Column: 41467_2022_35089_MOESM4_ESM.xlsx-B_TPC1-DMSOvsGSK-Unnamed_17
Caption: It has been previously demonstrated that small molecule inhibitors of MDM2 and PPM**1**  Supplementary Data 1
Genes (51): C1orf116, PDGFRB, TRPM2, TNFRSF19, EDN1, RASSF7, IGFBP3, KRT80, SORBS2, PMEPA1, THBS1, NTRK3, ZBED2, SPDEF, PXDNL, PPM1D, FGB, ELF3, ABCA12, KLHL14, C1QTNF6, NOX5, SIGLEC15, TAGLN, CDH6, PADI3, RGS4, MAP3K14, SERTAD4, TGFB2, LFNG, GFRA1, CX3CL1, TM4SF18, COL1A1, CCBE1, TNS4, LYPD1, FGF1, ADAMTS3, IGFBP4, ACTBL2, DPYSL3, PLCD4, SPRY1, DCLK1, TNS3, KALRN, PAX5, PRSS23, ALPK2

Column: 41467_2022_35089_MOESM4_ESM.xlsx-D_K1-DMSOvsNutlin-Unnamed_9
Caption: It has been previously demonstrated that small molecule inhibitors of MDM2 and PPM**1**  Supplementary Data 1
Genes (367): SLC25A20, PSTPIP2, STK17A, ZBTB7C, CLDN1, MUC19, PLCXD2, ITPKC, RAB40B, FBXO44, ADAMTS14, ABCA12, DCLK1, TENT5A, LAMA1, AKR1B10, RFX5, STOM, DNHD1, LCAT, YPEL2, TRIAP1, ADAT3, CALCOCO1, CYSRT1, PNRC1, CPA4, DNAI3, TRPM6, CD24, GPR87, ABCB6, ASTN2, LRP1, SH3BP5L, ZFYVE1, TNFSF4, NTN1, KCTD11, IL12A, TRIM35, TRIM55, TSPYL2, RGL1, TLL2, DUOX1, TNFRSF10B, PAK3, CCDC148, CD82, POU2F2, MAPK13, DRAM1, TMEM63B, NUAK2, ZNF219, SPATA18, DUSP11, BBC3, ENKUR, VANGL2, ANGPTL4, SEMA3B, NADSYN1, GABARAPL1, INSYN2A, VSIG1, IP6K2, ACTA2, THSD1, CCDC90B, FETUB, TRIP6, ELAPOR1, TRANK1, PLXNA3, ATOSB, LURAP1L, TOB1, ASCC3, KLLN, PRKAB2, PLEKHA6, LRATD2, BTG2, IL1B, TRO, PDE4C, KIAA1217, TRIM5, F5, GPC1, TIGAR, PCDHGC5, ABHD4, RGS3, STAT2, PRDM1, TNFRSF10D, TAFA2, LRRC66, SULF2, NDUFAF8, WHRN, BAX, SLC30A1, NHLH2, EI24, KRT82, RETSAT, RGS20, CASP10, ANKRA2, ACER2, PLXNB2, DGKA, FILIP1L, LACC1, MAMDC2, FHL2, EFNB1, CCNG1, SELPLG, SACK1H, ASPA, DUSP14, DYNLT2B, NYNRIN, HYOU1, DSC3, RABGGTA, CELF2, APOBEC3C, PIK3IP1, TP73, MGAM, FADS3, IRAG2, MBD5, IGDCC4, STAT3, GDF15, SESN3, DYRK3, FEZ1, PCDHGB6, ADAMTS7, SESN1, CSNK1G1, CEP85L, TRAF4, TLR3, OPCML, CD274, HRCT1, ISCU, FBXW7, CELF6, XDH, TP53I3, ARVCF, VPS37D, CYP4F3, CRELD1, PIK3R3, NABP1, PARM1, NFKBIE, LPIN3, MAF, C6orf132, FDXR, TMEM217, SRGAP3, ICOSLG, FAM13C, TRIM3, PLXNB1, ZNF561, CYP2S1, PPP4R3A, SESN2, RAB1A, ATG4A, MYRIP, TMEM45A, SLC9A9, SLC6A17, TSKU, PAMR1, CLCA2, OXTR, RAB3A, ADAMTS13, PPP2R5B, SEC31A, UNC13B, GCNT3, SERPINE1, GDNF, CPEB4, PYHIN1, ORAI3, ZNF79, EPN3, XPC, AEN, ZBTB7B, PHPT1, ZBBX, FBXO22, NIPAL3, MORC1, SLC40A1, PEX12, TSPAN10, MAP1A, IER5, SEMA6D, DSEL, CDKN1A, SCN2A, SLFN12, BCL2L1, NECTIN4, GPR155, EPHB3, PLK3, RRAD, PHLDA3, EDA2R, CMBL, H2BC5, PTCHD4, HSPB8, CXCR2, FBN2, SUGCT, PTPRU, PLEKHG1, CABYR, LYNX1, CSF1, ZNF337, H2AC6, BLCAP, RPS27L, HMCN2, CSMD3, PLXNB3, CDH10, INSIG2, LRATD1, ATOSA, APOBEC3D, PGPEP1, MSX2, SLC43A2, KANK3, IL10RB, PLK2, CDC42BPG, RALGDS, MAST4, ZMAT3, TG, NEB, TP53INP1, PHLDB3, CIMAP3, NOG, SATL1, CA10, SLC12A4, COL18A1, ABAT, AHNAK2, MXD4, APBB3, ZFHX2, STPG1, SLAMF7, CYGB, CPEB2, PLEK, HSPA4L, CCL3, FAS, RRM2B, KCNJ12, PRR5, PPM1D, ZFPM1, AKAP3, SERTAD1, BAK1, ANK1, KDM4B, COBLL1, SHROOM2, SHC4, YPEL3, CES2, SLC9A1, TNFRSF14, PIM2, INKA2, VSIR, TAP1, LCE1E, REEP2, APAF1, CLN8, DDB2, VWCE, MAMDC4, GGT1, ARRDC4, CD46, TMEM68, FAT4, STARD10, NR4A3, C2orf66, BLOC1S2, MXI1, BTBD10, CAPN3, IKBIP, P4HA2, TNFRSF10A, EGFLAM, EPS8L2, TM7SF3, NTRK2, AJM1, TBC1D2, GREB1, PDCD4, INPP5D, MIMS2, CEACAM1, TRIM22, GALNT5, POLH, ZNF654, YBX3, H2BC21, RNASE4, BMPER, MISO1, PTP4A1, CYFIP2, RBM24, SUSD6, POU3F2, GADD45A, STAT4, IFT20, ERO1B, DAPK1, MDM2, TCEA3, EPHA2, ABCA13, RNF19B, ANXA4

Column: 41467_2022_35089_MOESM4_ESM.xlsx-D_K1-DMSOvsNutlin-Unnamed_17
Caption: It has been previously demonstrated that small molecule inhibitors of MDM2 and PPM**1**  Supplementary Data 1
Genes (666): PRPF4, FANCE, PPAT, FAM76B, CEP295, KHK, TMEM201, ORC6, CENPC, XRCC1, MDC1, HSPA2, KIF22, GREM1, WBP11, CEP192, DNAJC22, RAD54L, RNASEH2A, DBF4B, BRI3BP, IMPDH2, TIMELESS, ZFPM2, EPHA7, POLA2, DAB1, EME1, PAQR4, BEND3, MCM5, HPRT1, TNFRSF9, BRCA2, C1orf21, RANBP1, NUDT21, CENPN, ZNF273, RFC5, UBE2S, RHNO1, ZMYND19, C5, DSCC1, HK2, FN3KRP, CCNE2, C21orf58, HAUS6, GLI2, KIF18B, HMGB2, SERTAD4, RRM2, MARCKSL1, SKP2, MNS1, KPNA2, MYRF, ERFE, ECT2, HAUS3, CKAP2L, NUP107, INCENP, YEATS4, SACK1D, PCNT, POLR1E, PRC1, MCM7, STMN1, MMS22L, RFC4, GPD2, PRR11, SIPA1, GEMIN4, DSN1, PAICS, ZNF695, GAS2L3, ADGRB2, UBA2, ARHGEF39, SASS6, PLK1, TAF4B, RRM1, NOLC1, PCLAF, PEG10, NREP, PLSCR1, PHF19, PLA2G7, NUP155, CDK2, TMPO, DNAJC9, E2F2, EXOSC2, WDR62, TK1, BRIX1, SHCBP1, SHMT1, MELK, NSD2, MND1, RPA1, C3orf80, POC1A, ANP32E, KNSTRN, DNMT1, CIT, RAD21, CDC6, PM20D2, CAMK2N2, DCAF15, ZNF486, PSRC1, TFAP2A, SUPT16H, TEAD4, ARL6IP6, PGCKA1, MKI67, ZNF718, CENPO, ANLN, CCNE1, ZBTB2, E2F1, HAPLN3, KIF18A, SLF2, RBBP8, TPX2, HLTF, ZNF367, SMYD4, PLCE1, CASP2, MCMBP, BCL2L11, MXD3, RNASEH2B, ZNF100, KIF11, COQ2, DONSON, NGEF, MCM3, BRIP1, TOPBP1, ZNF43, MASTL, FANCG, SLBP, EXOSC8, FEN1, TROAP, CNTRL, POLQ, CDK1, PLSCR4, PIF1, KDR, EPOP, WEE1, KIF21B, ZNF215, MUTYH, HAUS2, NRGN, SPIN4, LRR1, CALML4, ARAP2, CHAC1, CCNB1, GEN1, GABRQ, YWHAH, PLK4, AXIN2, ARHGAP11B, BORA, PDXP, CKAP2, RASD2, IQGAP3, ZWINT, GAS6, ASPM, SMCHD1, SLC25A40, WDR90, TTF2, IGFLR1, LRRC45, C18orf54, POLE3, FAAP24, SMC4, PARP2, POLD3, GPRC5B, GART, MCM4, ERI1, FANCB, RPA2, KIF20B, DMC1, SUV39H2, PSMC3IP, ATAD2, MYBL2, ZWILCH, RIBC2, SLC43A3, SOX11, IL20RA, ZNF519, GSTCD, RBL1, NOP56, URB2, TRAIP, DMBX1, DEPDC1B, CKS1B, CBX5, EXO1, FOXM1, SYNJ2, CABLES2, DCTPP1, NCAPH, ALMS1, SRSF7, FANCM, CENPP, DEK, AFMID, TOP2A, FIRRM, FANCL, MRE11, RBBP7, DBF4, BUB1B, TEDC1, HMGB1, TEX30, KNL1, CENPF, PIM1, KIF20A, USP13, SCML2, MTHFD1, IRX3, TCF19, PARPBP, RCC1, ZNF680, CENPU, FGFRL1, H1-0, TMX4, TUBGCP3, RAD54B, CMTM1, CNTLN, FANCI, UNG, CDCA3, HMMR, LCORL, NCAPH2, NEDD1, MEX3D, BUD13, NEMP2, RFC1, MCUB, SLFN11, OBI1, CDC25A, NUSAP1, C1orf174, CCDC15, SLCO4A1, TIFA, HAT1, CENPL, SAMD1, UCHL5, CDCA7L, TEDC2, DEPDC1, MIS18BP1, TMEM39B, MYC, TMEM237, NXT1, PAQR8, RAD1, LRRC8C, GINS4, SP4, SPC25, TACC3, INAVA, AURKB, KANK2, CDCA2, ANKRD9, ZNF473, TMEM107, CENPI, DDX11, CDC25C, PRMT2IP, ADRA2A, CTDSPL2, TTK, RAD51, CIP2A, CLSPN, SMAD6, RNF157, N4BP3, CDCA7, MSH2, SHISA3, PBK, CKS2, POLA1, TOE1, ZNF530, DLGAP5, DIAPH3, ELOVL2, NPAT, PGBD5, PSMG1, DHFR, MIS18A, HJURP, SKA1, CEP55, USP1, CMPK2, SPAG5, SPC24, UBE2T, RAD18, POLR3G, TUBGCP5, HAUS4, SGO1, PABPC4L, MYO19, ARHGAP19, PRPS2, HAUS1, UHRF1, RHBDL3, PDSS1, CSRP2, UACA, NCAPG, SLC2A4RG, SLF1, CEP78, USP37, SYNE2, MCM10, SUV39H1, CSE1L, HNRNPAB, LIN54, ANP32B, ZNF678, C5orf34, CCSAP, PSIP1, RCCD1, CEP85, TTPA, CBR3, LMNB2, MCM6, CAMK4, PRIM1, ARHGAP20, BCL2L12, KNTC1, ERI2, RMI2, FBXO43, IQCC, CENPM, RMI1, KIF24, ERCC6L, POLE, ESPL1, ZNF85, GUCY1B1, ESCO2, RACGAP1, POLR3K, NEK2, TTLL12, FANCC, C9orf40, CDC42EP1, POLE2, CCDC150, AUNIP, LIN52, GPR137C, MTF2, RFWD3, RFX2, JDP2, FAM110A, CEP128, HELLS, GINS2, CASP8AP2, MBOAT1, CCNB2, GPR68, AMIGO2, CCDC77, NANOS1, DCK, RHOBTB2, DPF1, TIPIN, UBE2C, SLC29A1, SFXN2, TOP3A, CHEK1, SCLT1, BIRC5, C4orf46, MSH6, ZNF714, BUB1, FAM161A, CENPQ, ACD, NIF3L1, LRRC20, OIP5, ING5, PRIM2, FGFR3, INHBE, CARHSP1, TMEM200B, PASK, EZH2, CHAF1B, AURKA, ZNF551, JADE1, LRRCC1, STIL, CDKN3, CDC45, NETO2, XRCC3, SLC19A1, BLM, UCK2, PKMYT1, CDC7, ZNF738, RFC2, PRKDC, CCHCR1, CPM, INTS7, CKLF, NDC1, TRPA1, SFI1, NDC80, GINS1, FAM107B, GBX2, SLC25A10, CBX2, LPL, HAUS8, TLE3, FBXO5, FKBP5, NUP85, TONSL, NEIL3, CEP57L1, RHOJ, CDCA5, DTL, KIF4A, CCDC85B, ZNF92, DAAM2, MTERF3, G2E3, RTKN2, CDCA8, THBS1, HASPIN, GPRIN1, TIAM1, GMPS, SNRNP40, CEP57, GINS3, ZGRF1, LGI2, THAP10, CLASP2, KIF15, HROB, WRAP53, SPDL1, CDT1, CDKN2C, LYPD6, H2AX, PRR19, CDCA4, VRK1, LGR5, TICRR, PIMREG, MTHFD2, RASL10B, NUF2, SGO2, DCLRE1A, ATAD5, ARHGAP11A, UBR7, H2AZ1, CDC20, CCDC18, SKA3, FANCD2, KIF14, CENPK, ELAVL2, HIRIP3, NCOA7, RAD51AP1, GMNN, GTSE1, FANCA, WDHD1, LRRN3, BRCA1, CCDC138, GLI1, SMC3, NES, MTBP, SMC1A, WDR76, DCLRE1B, CHTF18, NASP, LIN9, NUP35, MAD2L1, KIF23, ZNF684, CCNA2, OAS3, NRM, FAM81A, KIFC1, HAUS5, RECQL4, EMP2, NR2C2AP, ZNF107, NCAPG2, SAPCD2, RFC3, ADCY3, NCAPD3, MTFR2, SLC1A4, GNAZ, NEMP1, MCM8, ARHGEF26, CHAF1A, CCDC14, ARK2C, CENPH, IVNS1ABP, TFAP4, SLC7A1, SYNE3, TIPE3, VASH2, DNA2, NUP43, AFG2A, PDS5B, CPAP, ARL13B, MCM2, COL1A1, ASF1B, CEP152, SIGLEC15, ORC1, FAM111A, ZNF799, FIGNL1, KIF2C, E2F8, ALG10, MYBL1, CCNF, DDIAS, NCAPD2, AKAP5, BCL2, LMNB1, CTXN1, NDOR1, CDC25B, RUMY2, CENPE, XRCC2, FAM111B, TFDP1, JPH1, BARD1, RIF1, TRIP13, C1QTNF2, MAP3K5, POLD1, HAUS7, SMC2, CENPA, TMEM97

Column: 41467_2022_35089_MOESM4_ESM.xlsx-E_K1-DMSOvsGSK-Unnamed_9
Caption: It has been previously demonstrated that small molecule inhibitors of MDM2 and PPM**1**  Supplementary Data 1
Genes (18): SLC1A1, DUSP1, TSKU, CPA4, CDKN1A, TINAGL1, TRPV4, HSPB8, GCNT3, VSIR, SLC3A2, LPCAT1, KDELR3, PTGES, SLC2A10, BTG2, KLF2, RDH10
